Paper: PMC13310425
Source: Rummagene, which extracts columns of genes from supplementary tables. Genes are given as human symbols even where the study used another organism, and not in the table's order.

Column: NIHMS2173962-supplement-Table_S1.xlsx-Table_S1-Unnamed_1; NIHMS2173962-supplement-Table_S1.xlsx-Table_S1-Unnamed_1
Genes (1038): A4GALT, ABCC5, ABHD15, ABHD17C, ABI3, ABLIM2, ACACB, ACAT2, ACKR2, ACP2, ACP3, ACSL1, ACY3, ACYP2, ADA2, ADAM11, ADAM9, ADAMDEC1, ADAMTS4, ADD2, ADGRF3, ADGRG6, ADGRL1, ADM5, ADORA2B, ADORA3, ADSS1, AFDN, AFF1, AFF3, AGAP6, AIF1L, AIFM3, AKAP7, AKR1C2, ALAD, ALAS1, ALDH1A1, ALOX5, ALOX5AP, ALS2, AMOT, AMPD3, ANKFN1, ANKRD13B, ANKRD22, ANKRD33B, ANKRD6, ANOS1, ANPEP, ANTXR1, ANTXR2, ANXA3, ANXA4, AOAH, AOC1, AP1S2, AP1S3, APBA1, APBA2, APLF, APOL1, AQP1, ARHGAP24, ARHGEF10, ARHGEF16, ARHGEF19, ARL4C, ARMH1, ARSA, ASAH1, ASB2, ATG7, ATOX1, ATP1A3, ATP1B1, ATP2B3, ATP2B4, ATP2C1, ATP7A, ATP8B3, ATP9A, B2M, B3GNT7, B4GALNT1, B4GALT4, B4GALT5, BAHCC1, BAIAP2L1, BANK1, BCL2, BCL3, BDKRB2, BEGAIN, BEND5, BHLHE22, BHLHE40, BHLHE41, BIK, BIRC3, BMI1, BMPER, BRI3, BST2, BTN3A2, C12orf57, C12orf75, C18orf32, C1QA, C1QB, C1QC, C1S, C1orf162, C2, C21orf58, C2orf81, C3, C5, C5orf63, CA2, CABLES1, CACNA1A, CACNA2D3, CACNB4, CACNG5, CADM1, CALN1, CALR, CAND2, CAP2, CARD11, CATSPER1, CAV1, CBLN3, CBX5, CCDC14, CCDC15, CCDC88B, CCL13, CCL22, CCL5, CCN2, CCND1, CCPG1, CCR2, CD109, CD163, CD36, CD38, CD55, CD68, CD74, CD81, CD82, CD83, CD9, CDA, CDC42EP1, CDH2, CDHR1, CDKL1, CEACAM19, CEACAM4, CEACAM6, CFD, CFLAR, CFP, CGNL1, CHI3L1, CHPF2, CHPT1, CHST15, CHST2, CILP2, CITED2, CLEC12A, CLEC3B, CLEC5A, CLEC7A, CLMB, CLSTN2, CLSTN3, CLU, CMKLR1, CMTR1, CNTN4, CNTNAP1, CNTNAP3, CNTNAP3B, COL27A1, COL4A1, COL4A2, COL6A1, COL6A2, COL9A3, COLEC12, COQ8A, CORO2A, CORO2B, CPD, CPM, CPNE7, CPQ, CR1, CRABP1, CRABP2, CRELD2, CREM, CRISPLD1, CRYBB1, CSF2RA, CSGALNACT2, CSMD3, CSPG4, CTSA, CTSB, CTSC, CTSD, CTSH, CTSL, CTSZ, CUX2, CXCL1, CXCL2, CXCL8, CXCR2, CXCR3, CYB561A3, CYB5R2, CYBB, CYFIP2, CYLD, CYP1B1, CYP27A1, CYP51A1, CYSLTR1, CYSTM1, DAB2, DAB2IP, DCN, DCPH1, DCUN1D3, DDAH1, DDR2, DEPP1, DEPTOR, DHCR24, DHCR7, DHRS9, DKK2, DLX1, DLX3, DMRT1, DMRT2, DMRT3, DMXL2, DNAH17, DNAJB11, DOC2A, DOK4, DRAM1, DSC3, DTX1, DUSP9, DYNC2H1, DYNLT5, DYSF, DZIP1, DZIP1L, E2F7, EDEM2, EEF1A2, EEPD1, EFNB1, EFNB2, EIF5A2, ELFN2, ELK1, ELL2, ELOA, EMB, EMILIN2, EML1, ENAH, ENDOV, ENHO, ENTPD1, EPAS1, EPB41L3, EPHB6, EPS8L3, ERG28, ERGIC1, ERMAP, ERVMER34-1, ESPN, ETV4, ETV5, EXT1, F13A1, F2R, FADS1, FADS2, FAM117B, FAM43A, FASN, FBN1, FBP1, FBXO15, FBXO6, FCAR, FCGBP, FCGR3A, FCMR, FCRLB, FDFT1, FERMT3, FEZ1, FGF2, FGFR3, FGR, FHL1, FIBCD1, FKRP, FKTN, FLOT1, FLRT2, FLT3, FLVCR2, FMO5, FN1, FNDC3B, FOXE1, FPR1, FPR2, FTH1, FTL, FUCA1, GABARAP, GABARAPL1, GABBR2, GALC, GALM, GALNT6, GALR3, GAS6, GAS7, GATA2, GATD1, GCSAM, GDA, GDF11, GFPT2, GLCCI1, GLIS3, GLMP, GLO1, GLTP, GM2A, GMPR, GNG4, GNG7, GNLY, GNS, GOLGA8R, GPA33, GPAM, GPC1, GPC3, GPER1, GPNMB, GPR158, GPR35, GPR55, GPR82, GPRIN3, GRAP, GRINA, GRIP1, GRK3, GSAP, GTF2IRD2, GUCY1A2, GXYLT2, GYPC, HBEGF, HCK, HDAC9, HEATR6, HES1, HES6, HEXB, HEYL, HFE, HIC1, HINT3, HIPK2, HIVEP2, HK1, HLA-A, HLA-B, HLA-C, HLA-E, HLA-F, HMGCR, HMGCS1, HMOX1, HOMER3, HOXC10, HPDL, HRH1, HS3ST1, HSD11B1, HSD17B7, HSH2D, HSP90B1, HSPA1A, HSPA5, HSPB7, HSPG2, HTR7, HYI, ICA1, ID1, IDI1, IFI30, IFITM1, IFITM2, IFITM3, IFNAR1, IFNAR2, IFNGR1, IFT46, IFT70A, IGFBP2, IGSF1, IKBKE, IL15RA, IL18RAP, IL1R1, IL2RG, IL4I1, IL6R, ILDR2, INA, INPP4B, INSIG1, IQGAP2, IQSEC1, IRAG2, IRF8, IRX5, ITGA11, ITGA6, ITGB2, ITGB5, ITGB7, ITM2B, ITPKA, ITPR2, ITSN1, JAG1, JUNB, KALRN, KANK2, KCND2, KCNF1, KCNK1, KCNK13, KCNS1, KCTD15, KIF13A, KIF17, KIF7, KIT, KLF2, KLHDC7B, KLHL3, KLHL30, KLHL5, KNL1, KPNA5, KREMEN1, KY, LACC1, LACTB, LAMP5, LAP3, LAX1, LDLR, LDLRAD3, LEF1, LFNG, LIMK2, LMNTD2, LMO7, LMTK1, LMX1B, LOXL4, LPXN, LRP1, LRP12, LRP4, LRP5, LRRC17, LRRC37A, LRRC4B, LRRK2, LSP1, LTC4S, LTK, LYPD6B, LYRM1, LYSET, LYSMD2, LZTS1, MAF, MAGED1, MAGI3, MAN1A1, MANBA, MANF, MAP1LC3A, MAP1LC3C, MAP2K3, MAP2K6, MAP3K10, MAP3K5, MAP3K8, MAP4K1, MARCKS, MARCKSL1, MARCO, MATK, MCTP1, ME1, ME3, MEGF10, MEGF6, MEGF9, MERTK, MEST, MGAT3, MGAT4C, MGLL, MINDY1, MINPP1, MMAB, MMP2, MMP8, MMP9, MOCOS, MPST, MRAS, MS4A2, MS4A6A, MS4A7, MSC, MSMO1, MT1E, MT1G, MT1M, MT1X, MT2A, MTCL1, MTMR10, MTUS1, MUC1, MVD, MVK, MXD4, MXRA7, MYBL1, MYBPH, MYEF2, MYH10, MYL9, MYLIP, MYLK, MYO18A, MYO1G, MYORG, MYOZ1, MYRF, N4BP2L1, NACC2, NADK, NAV3, NBPF3, NCALD, NCAM2, NCOA7, NCR3LG1, NDRG1, NDST1, NEB, NECTIN2, NEK11, NELL2, NEU1, NEURL1B, NEUROG3, NFAM1, NFE2L3, NFKB1, NFKB2, NFKBIA, NFKBIE, NFKBIZ, NGEF, NHERF1, NHLRC3, NINJ1, NIPSNAP3A, NIPSNAP3B, NKG7, NKX2-2, NKX3-2, NKX6-3, NLRC3, NLRC5, NMNAT1, NOD1, NOD2, NPC2, NPDC1, NPIPB3, NPL, NPTXR, NQO1, NR2F2, NREP, NRG4, NRGN, NRP1, NSDHL, NT5DC2, NUDT16, NXT2, NYNRIN, OBSCN, OLFML2B, OLIG1, OLIG2, ONECUT2, OPHN1, OPTN, ORM1, OSTM1, OTUD1, OTULINL, OVOL2, P2RX4, P3H4, PADI2, PAG1, PALD1, PAN2, PANX2, PAQR5, PAQR8, PARD3, PARP8, PARVA, PATZ1, PAWR, PCDHGB4, PCGF2, PCOLCE2, PCYT2, PDCD4, PDE11A, PDE4B, PDE7A, PDE7B, PDGFD, PDIA4, PDLIM1, PELI2, PER3, PEX5L, PGD, PHGDH, PHKA1, PHLDA1, PHLPP1, PHYHIP, PID1, PIGR, PIK3AP1, PIK3C2B, PIM1, PIMREG, PIP5K1B, PIWIL4, PKD1L3, PKIA, PKM, PKN3, PLA2G7, PLAUR, PLB1, PLBD2, PLD4, PLEKHA6, PLEKHO1, PLIN2, PLOD1, PLOD2, PLPP1, PLXND1, PMAIP1, PNKD, PNPLA3, PODXL, POFUT2, POPDC3, POU2F2, POU4F2, PPARG, PPFIBP2, PPIF, PPP1R1C, PPP1R3G, PRAF2, PRAG1, PRDX1, PRELID1, PRELID2, PRG2, PRKACB, PRKCE, PRKCQ, PRLR, PRNP, PROS1, PRRG4, PRRT3, PRSS36, PSAP, PSMB9, PTAFR, PTCRA, PTGDS, PTGER1, PTGER2, PTGER3, PTK2B, PTP4A2, PTP4A3, PTPN14, PTPRB, PTPRF, PTRHD1, PYCARD, PYROXD2, RAB13, RAB30, RAB31, RAB3B, RAB40B, RAB8B, RABAC1, RAC3, RADX, RAPGEF1, RAPH1, RASAL2, RASGRP3, RASSF7, RBM38, RECK, RELB, RESF1, RETREG1, RGMA, RGPD2, RGS16, RGS8, RHBDL1, RHOB, RHOBTB3, RHOH, RHOQ, RIMBP3, RIMBP3B, RIMKLA, RIMS4, RIT1, RNASE1, RNASE6, RNF135, RNF149, RNF207, ROBO3, ROR2, ROS1, RPH3AL, RPS6KA4, RRAGD, RTL3, RTN4R, RXFP1, RYR1, S100A11, S100A12, S100A8, S100A9, S100B, S1PR2, SAMD11, SAMSN1, SATB1, SC5D, SCARA3, SCARB2, SCD, SCG2, SCIMP, SCML2, SDC1, SDC2, SDC4, SDCBP, SEC16B, SEC24A, SEL1L3, SELENOW, SELPLG, SEMA3F, SEMA4F, SEMA6A, SEMA6B, SERPINA1, SERPINA9, SERPINB10, SERPINB2, SERPINB6, SERPINB8, SERPINE2, SESN3, SFR1, SFRP1, SFT2D3, SGIP1, SGPL1, SH3BP5, SH3D19, SHISA3, SHISA7, SHISA8, SHROOM3, SHROOM4, SIGLEC5, SIGLEC7, SIGLEC9, SIRPA, SIX2, SKIDA1, SLAIN1, SLAMF8, SLC11A1, SLC11A2, SLC15A3, SLC16A3, SLC1A3, SLC20A1, SLC24A1, SLC25A1, SLC27A3, SLC2A6, SLC2A9, SLC31A1, SLC38A7, SLC43A3, SLC45A3, SLC66A1, SLC7A11, SLC7A8, SLC8A1, SLCO2B1, SLIT1, SMAD7, SMARCD3, SMC1B, SMIM3, SMPD1, SNTB2, SNX11, SOCS2, SOCS3, SOD2, SORL1, SOX13, SPEF2, SPIN4, SPN, SPP1, SPRY1, SPRY4, SPSB1, SPTBN2, SQOR, SREBF1, SREBF2, SRGAP3, ST3GAL1, ST3GAL2, ST3GAL3, ST6GALNAC2, ST8SIA4, STAB1, STARD10, STARD4, STK32C, STMN1, STOX2, STX11, STXBP5, SVEP1, SWAP70, SWT1, SYN3, SYNC, SYNE3, TAF13, TAP1, TBC1D2, TBC1D30, TBX1, TBX15, TBXAS1, TCF4, TDRD7, TEAD3, TEAD4, TENT5A, TENT5C, TERT, TEX15, TFAP2A, TFE3, TFR2, TGFBI, TGIF1, THEM6, THOC6, TIMP3, TLX1, TM7SF2, TMBIM1, TMC4, TMC6, TMEM138, TMEM176B, TMEM184B, TMEM205, TMEM231, TMEM45A, TMEM53, TMEM62, TMEM86A, TMEM8B, TMIE, TMOD1, TMSB4X, TMT1A, TMTC1, TMTC2, TNFAIP3, TNFAIP8, TNFSF4, TNIK, TNIP1, TOM1, TP53BP2, TP53INP1, TP53INP2, TPD52L1, TPM4, TRAF3, TRAF3IP2, TRAM1L1, TREM2, TRIM32, TRIP10, TRNP1, TRPC5OS, TRPM2, TSHZ3, TSLIG3C, TSPAN14, TSPAN15, TST, TTBK2, TTC39A, TUBA8, TUBB3, TYMP, TYRO3, UBASH3B, UBE2L6, UBE2V1, UGT3A2, USH1C, UTF1, VAMP5, VASP, VAT1, VAT1L, VCAN, VEGFA, VILL, VSIG10, VSIG4, VSNL1, WDFY2, WDR49, WDR54, WWC3, ZC3H12A, ZC3H12D, ZMIZ2, ZNF114, ZNF205, ZNF280A, ZNF280B, ZNF358, ZNF367, ZNF425, ZNF443, ZNF488, ZNF536, ZNF695, ZNF697, ZNF785, ZNF888, ZNG1F

Column: NIHMS2173962-supplement-Table_S2.xlsx-Table_S2-Unnamed_1; NIHMS2173962-supplement-Table_S2.xlsx-Table_S2-Unnamed_1
Genes (1298): AARD, ABAT, ABCB10, ABCB11, ABCB4, ABCC2, ABCC4, ABCG1, ABTB2, ACAT2, ACE, ACKR2, ACP1, ACSBG1, ACTA2, ACY1, ADAM28, ADAMTSL2, ADAP1, ADAP2, ADCY4, ADCY6, ADGRE1, ADGRG1, ADGRG3, ADHFE1, ADORA3, ADRA2A, ADSS2, AGA, AGBL3, AHDC1, AHR, AIF1L, AIG1, AKAP12, AKAP5, AKAP6, ALCAM, ALDH1A1, ALDH1L1, ALDH3B1, ALDOC, AMOT, AMOTL1, AMT, AMZ1, ANGPTL6, ANK2, ANKEF1, ANKFN1, ANKRD24, ANKRD6, ANLN, ANXA3, ANXA8, ANXA8L1, AP1B1, AP3B2, APOA1, APOL6, APOLD1, ARAP2, ARC, ARHGAP22, ARHGAP31, ARHGEF16, ARHGEF3, ARID5B, ARMCX4, ARNT2, ARSG, ARV1, ASAH1, ASAP3, ASB1, ASB9, ASIC4, ASNS, ASPHD2, ASS1, ATF4, ATOH8, ATP13A2, ATP13A4, ATP1A3, ATP23, ATP2A3, ATP6V1E2, ATP9A, ATRAID, ATXN1, AVPR1B, BACE1, BAG3, BAMBI, BATF3, BBS4, BCAM, BCL6, BCL9, BCORL1, BEGAIN, BEND3, BEND6, BET1, BHLHE22, BIN1, BIRC7, BLVRB, BMP2K, BMP6, BOLA1, BOLA2, BPNT1, BRI3, BUD31, C10orf143, C12orf42, C16orf86, C19orf38, C1QL4, C1QTNF6, C1orf162, C1orf226, C2orf66, C3orf70, C5, C5AR2, C6orf132, CA11, CA2, CABP7, CACHD1, CADM1, CALHM6, CAMK1D, CAMK2N2, CAMKV, CAMSAP2, CAPG, CAPN12, CAPN5, CARD11, CARD9, CARMIL1, CARS1, CASP1, CASQ1, CATSPER1, CAVIN1, CAVIN2, CBARP, CCDC102B, CCDC126, CCDC146, CCDC57, CCDC7, CCL3L3, CCN1, CCNB1IP1, CCNB3, CCND1, CCNG1, CCPG1, CCR1, CCSER1, CCT6A, CCT6B, CCZ1B, CD101, CD1D, CD2, CD22, CD24, CD244, CD300A, CD300LF, CD34, CD4, CD48, CD53, CD68, CD7, CD74, CD79A, CD82, CD86, CD93, CDCA7L, CDH26, CDH4, CDK15, CDK18, CDKL4, CDKN2C, CEBPD, CEBPE, CECR2, CEMIP2, CENPQ, CETN2, CFAP161, CFAP36, CFAP418, CGN, CHCHD2, CHD5, CHERP, CHPT1, CIART, CIB2, CITED4, CKAP4, CKB, CLC, CLDN12, CLDN9, CLEC12B, CLEC2D, CLK4, CLMB, CNIH2, CNIH4, CNR2, CNRIP1, CNTNAP2, COA6, COCH, COL11A2, COL27A1, COL5A1, COL6A3, COLGALT2, COMMD8, COMTD1, COQ10A, CORO1A, COX7A2L, COXFA4L2, CPNE2, CPNE3, CPNE8, CR1, CRADD, CREBRF, CRIM1, CROCC, CSGALNACT1, CSRP2, CST7, CSTA, CTDSPL, CTNNAL1, CTSG, CTSK, CTSS, CTSW, CTTNBP2, CTTNBP2NL, CTXN1, CUBN, CXCL8, CXCR4, CYFIP1, CYP1A1, CYP1B1, CYP26A1, CYP2E1, CYP4V2, CYSLTR1, DAB2, DAB2IP, DAPK1, DAPK2, DCAF16, DCLK2, DCPH1, DDIT3, DDIT4, DDR1, DGKG, DHCR24, DHCR7, DIXDC1, DLC1, DLGAP3, DLX1, DNAH14, DNAH6, DNAI4, DNAJB5, DNAJC5B, DNAJC6, DNMT3B, DOCK10, DOK4, DOK7, DPEP2, DPF1, DPF3, DPH5, DRAM2, DRC8, DTX1, DUSP4, DYNLT2B, DYSF, DYTN, EBF3, EBF4, EBI3, ECE1, EDARADD, EEF1A2, EEF1E1, EFNB1, EHD2, EHD4, EIF1, EIF2A, EIF3E, ELK3, ELL3, ELOVL7, EMILIN2, ENC1, ENO3, ENPP2, ENTPD7, ENTREP2, EPAS1, EPB41L1, EPHA2, EPHB3, EPHB4, EPS8L1, EREG, ERG, ERICH2, ERV3-1, ESPNL, ETS2, ETV4, EVI2A, EVI2B, EVPL, F2R, F2RL1, F3, F8, FAM107B, FAM110D, FAM124A, FAM167A, FAM169A, FAM171A1, FAM171A2, FAM222A, FAM222B, FAM227B, FAM228B, FAM24B, FAM78B, FARP1, FARP2, FAS, FASN, FAT1, FAT4, FBXO4, FCER1A, FCER1G, FCGR1A, FCGR2B, FCGR2C, FCMR, FCN1, FCRLB, FER1L6, FGD5, FGD6, FGF17, FGF18, FGFR1, FGFR3, FGGY, FHL2, FHOD1, FIS1, FJX1, FLRT1, FLT3, FLT4, FMN1, FMNL3, FOS, FOSL2, FOXD4, FRMD4A, FRRS1, FSD1, FSIP1, FUT1, FYN, FZD1, GAB2, GAD1, GALM, GALNT3, GAREM1, GAS2L1, GASK1A, GATA2, GATAD1, GATM, GBP2, GBP4, GCAT, GCNA, GCSAM, GDAP1L1, GDPD5, GEMIN6, GFI1, GFI1B, GFOD1, GGCT, GGT1, GGT7, GIPC3, GJC2, GKAP1, GLI2, GLIPR1, GLIS2, GMPR, GNAI1, GNG4, GNGT2, GOLGA8J, GOLGA8M, GOLGA8S, GOLGA8T, GP5, GPA33, GPC5, GPR141, GPR142, GPR153, GPR160, GPR161, GPR183, GPR35, GRAMD1B, GRAP, GRAPL, GSAP, GTPBP10, GUSB, GZMM, H1-0, H2AC16, H2AC20, H2AC8, H2BC13, H2BC17, H2BC18, H4C11, HAL, HAPLN4, HAUS4, HAVCR2, HAX1, HBD, HCFC1, HCK, HEBP2, HEMGN, HEPH, HERC5, HEXIM1, HEXIM2, HEYL, HIBADH, HIC2, HLA-DMA, HLA-DPA1, HLA-DPB1, HLA-DQA1, HLA-DRA, HLA-DRB1, HLA-DRB5, HLX, HMGCR, HMGCS1, HMMR, HNRNPLL, HNRNPU, HOMER2, HOPX, HOXA13, HOXB5, HPDL, HPSE2, HR, HRH2, HRH4, HSD17B11, HSD17B13, HSD17B6, HSD3B7, HSF2BP, HSPA1A, HSPA1B, HSPA2, HSPG2, HVCN1, ID1, ID3, IFI30, IFIH1, IFIT1, IFIT5, IFRD1, IFT74, IGDCC4, IGFBP2, IGFBP4, IGLL1, IGSF11, IGSF3, IKZF3, IL15RA, IL17D, IL18R1, IL1RN, IL21R, IL2RA, IL33R, IL7, IMMP2L, INAVA, INHBE, INKA2, INPP4B, INSR, IPCEF1, IQCK, IRAK2, ISM1, ITGA7, ITGA9, ITGB3BP, ITGB7, ITGB8, JADE3, JAG1, JAM3, JCAD, JDP2, JOSD2, JPH4, JUN, KANK3, KATNAL2, KAZN, KBTBD11, KCND1, KCNE3, KCNIP1, KCNJ4, KCNK6, KCTD11, KCTD16, KDM7A, KDM8, KIF1B, KISS1R, KIT, KLF1, KLF15, KLHDC1, KLHL27, KLHL3, KLHL32, KMO, KMT2A, KMT2D, KRCC1, KREMEN1, KREMEN2, KRT23, LACTB2, LAMA5, LAMB3, LAMP3, LAMTOR4, LAT2, LAX1, LCK, LDLR, LETM2, LETMD1, LGALS12, LHFPL2, LIAS, LILRB1, LILRB2, LMNTD2, LMTK1, LMTK3, LOC102724428, LOXL2, LPAR4, LPXN, LRCH4, LRFN3, LRMDA, LRRC69, LRRC8B, LRRIQ3, LSM11, LSM5, LSM8, LSS, LTAP1, LTB, LUZP1, LY9, LY96, LYPLAL1, LYSMD1, LYST, MACF1, MACROH2A1, MAGI1, MAML3, MAP10, MAP3K6, MAP4K4, MAPK13, MAPK1IP1L, MARCKSL1, MARVELD1, MAST4, MATCAP2, MATN4, MCEE, MCF2L, MCF2L2, MCTP1, MCUB, MDFI, MDK, MED30, MED7, MEIOB, MEIS1, MEIS2, MEMO1, MERTK, MESP1, METTL25, MFGE8, MGAM, MGAT5B, MICAL2, MILR1, MIOS, MLKL, MLXIP, MMEL1, MMRN1, MN1, MND1, MNDA, MPIG6B, MPL, MPLKIP, MPO, MRPL16, MRPL23, MRPL24, MRPL32, MRPL33, MRPL9, MRPS33, MRRF, MS4A3, MS4A6A, MSC, MSMO1, MSRB3, MST1, MTHFD2, MTIF2, MTURN, MVP, MYCN, MYCT1, MYH10, MYLK4, MYO1C, MYO1D, MYO5C, MYO7B, MYOF, MYORG, MZB1, NAAA, NBPF4, NBPF6, NCALD, NCAM1, NCAM2, NCF1, NCKAP5L, NCR3LG1, NECTIN1, NECTIN2, NEUROG3, NFAM1, NFKBIL1, NFKBIZ, NFU1, NGFR, NHERF2, NHSL3, NID2, NIF3L1, NINJ1, NIPAL2, NIPSNAP2, NKD1, NKG7, NLGN2, NLRC4, NLRP1, NLRP12, NMD3, NMRK1, NMS, NOB1, NOL4L, NOS1AP, NOTCH2, NOXA1, NPM1, NPR3, NR4A1, NR5A2, NRG4, NRIP1, NRP1, NRXN2, NSMCE2, NT5M, NTN1, NUDT13, NUDT18, NUDT2, NUDT7, NUF2, NUP214, NUP37, NUTM2A, NUTM2D, NXF3, NXPH4, NYNRIN, OBSL1, OLR1, OPHN1, OPN3, ORC5, OTUD7B, OTULINL, OVGP1, OVOL2, OXER1, P2RX7, P2RY10, P2RY14, P2RY2, P2RY6, P4HTM, PAFAH2, PAQR5, PATL2, PCBP3, PCDH12, PCDHA3, PCDHGA11, PCK2, PCLAF, PCNX2, PCOLCE, PCSK6, PCYT1B, PDE3A, PDE4A, PDGFC, PDZD7, PDZD8, PEAR1, PEPD, PFDN4, PFN2, PGBD5, PHACTR1, PHGDH, PHLDA2, PHLPP1, PHTF2, PHYHIP, PHYKPL, PIERCE2, PIEZO2, PIK3CB, PIK3R3, PILRA, PIP5K1C, PIPOX, PITPNM2, PITX1, PIWIL4, PLA2G2C, PLAC8, PLCB3, PLCB4, PLCE1, PLCG1, PLEK, PLEKHG1, PLEKHO1, PLVAP, PLXNA1, PLXNA2, PLXNA4, PMAIP1, PMM1, POGLUT2, POLE, POLR1A, POLR2A, POLR2L, POLR3C, POPDC2, POT1, PPFIBP1, PPFIBP2, PPIL3, PPM1H, PPM1M, PPOX, PPP1R13B, PPP1R35, PPP1R3F, PPP2R3A, PPT2, PRAM1, PRAME, PRDM11, PRDM16, PRDX1, PRG2, PRIM1, PRIMPOL, PRKAG1, PRKCH, PRKDC, PRNP, PROCR, PROS1, PRR15, PRR5L, PRRG4, PRRT4, PRSS23, PSCA, PSD3, PSEN2, PSMA2, PSMC2, PSPH, PSTPIP1, PTAFR, PTGS1, PTGS2, PTPDC1, PTPN14, PTPN22, PTPRB, PTPRG, PTPRJ, PXK, PYCARD, PYHIN1, PYROXD1, QRICH2, RAB15, RAB24, RAB37, RAB38, RAB3B, RAB7B, RAI14, RAPGEF3, RARG, RASAL1, RASGRP3, RASL10A, RASSF4, RBFOX2, RBIS, RBKS, RBM34, RBPMS2, RCSD1, RD3, RENBP, RFX8, RGS1, RGS14, RGS2, RHEX, RHOQ, RHOU, RIC3, RIDA, RILP, RIMBP3C, RIMS3, RINL, RIPOR1, RIPOR3, RMDN1, RNASE2, RNF125, RNF168, RNF207, ROBO4, RORA, RPA3, RPL22L1, RPL7, RPS14, RPS27, RPS6KA2, RPS7, RRBP1, RRM2, RSAD2, RSL24D1, RTN1, RUMY1, RUMY4, RUNX2, S100A11, S100P, S100Z, SAMD13, SAMD14, SAMD3, SAMD9L, SAP25, SBDS, SCARF1, SCARF2, SCD, SCD5, SCIN, SCN1B, SCNM1, SCNN1D, SCPEP1, SDCCAG8, SDF2L1, SDHAF3, SDK1, SDK2, SEC14L2, SEMA3B, SEMA6C, SERAC1, SERINC5, SERPINA1, SERPINB10, SERPINB2, SERPINB8, SESN3, SETBP1, SETD1B, SETD7, SEZ6L, SEZ6L2, SF3B6, SH3BGR, SH3RF1, SHANK1, SHANK2, SHANK3, SHMT2, SIGLEC5, SIGLEC6, SIL1, SIPA1L1, SIPA1L3, SIRPB2, SIRPG, SLA2, SLC14A1, SLC15A3, SLC16A13, SLC16A14, SLC17A7, SLC18A2, SLC18B1, SLC1A3, SLC22A4, SLC25A40, SLC26A8, SLC27A3, SLC29A2, SLC29A4, SLC2A11, SLC2A4, SLC2A5, SLC2A6, SLC2A9, SLC35G1, SLC37A2, SLC4A4, SLC4A7, SLC60A1, SLC66A3, SLC7A7, SLC8A1, SLC8A3, SLC9A1, SLC9A7, SLC9B1, SLCO4C1, SLFN12, SMARCD3, SMCO4, SMIM14, SMIM17, SMIM19, SMIM3, SMIM30, SMKR1, SNCA, SNRPE, SNTB2, SNX10, SNX13, SOCS3, SORBS1, SP7, SPACA9, SPARC, SPATA12, SPATA17, SPATA31C2, SPATC1, SPEF2, SPINK2, SPNS2, SPNS3, SPOCK1, SPOCK2, SPRY4, SPTAN1, SPTB, SPTBN2, SPTLC3, SQLE, SQOR, SRCIN1, SSBP3, SSNA1, ST3GAL6, STAB1, STAR, STARD3NL, STARD8, STEAP1, STK32C, STK38, STON2, STXBP5, STYXL1, SUCLG2, SUCNR1, SUFU, SUGCT, SUMF2, SYCP2, SYNE2, SYNJ2, SYTL4, TAF1D, TAFA5, TAL1, TAMALIN, TARP, TATDN1, TATDN3, TBC1D8B, TBL1Y, TBX1, TBX19, TBX2, TBX21, TBX6, TCEA3, TCF15, TCN2, TCP11L2, TCTN1, TEAD3, TEC, TENT5B, TEX19, TEX22, TF, TFCP2L1, TFEB, TFR2, TFRC, TGFB1, TGM5, THAP2, THBS3, THEM4, THEMIS2, THG1L, THRB, TIGD4, TIGD6, TIMP3, TK2, TLE3, TLR4, TLR6, TLR9, TM2D1, TM6SF1, TMCC2, TMEM116, TMEM117, TMEM120A, TMEM140, TMEM14C, TMEM150B, TMEM150C, TMEM154, TMEM156, TMEM163, TMEM170B, TMEM184B, TMEM200A, TMEM201, TMEM217, TMEM225B, TMEM231, TMEM243, TMEM255B, TMEM266, TMEM267, TMEM38A, TMEM38B, TMEM51, TMEM53, TMEM79, TMEM98, TMTC2, TNFAIP2, TNFRSF10A, TNFRSF11A, TNFRSF18, TNFRSF19, TNFRSF25, TNFSF13B, TNFSF8, TNN, TNNI2, TNR, TNS1, TNS4, TOGARAM2, TOMM7, TP53I11, TP73, TPCN1, TPK1, TRAF3IP3, TRAT1, TRIB3, TRIM2, TRIM4, TRIM61, TRIM62, TRIM69, TRIM71, TRIM74, TRIM8, TRIQK, TSEN15, TSHZ3, TSNAX, TSPAN10, TSPAN15, TSPAN18, TSPAN6, TSPAN9, TSPOAP1, TSSK6, TTC28, TTLL7, TUBB4A, TUBE1, TXLNB, TZMP1, U2AF1, UBE2O, UBLCP1, UBXN10, UFL1, ULBP1, UMODL1, UNC5CL, UQCRB, USP44, VAMP4, VCL, VIPR1, VPS50, VSIG10L, VWA7, VWF, WARS1, WDFY3, WFDC1, WNK1, WNK2, XKR3, XRCC4, YAE1, YES1, YIPF4, YLPM1, ZAP70, ZBED8, ZBTB46, ZBTB8A, ZC3H12C, ZC3H6, ZCCHC18, ZCWPW1, ZDHHC2, ZEB1, ZFAND1, ZFAND2A, ZFAND4, ZFHX3, ZFPM1, ZMAT1, ZMYND12, ZMYND8, ZNF112, ZNF117, ZNF138, ZNF185, ZNF25, ZNF273, ZNF277, ZNF35, ZNF385A, ZNF396, ZNF462, ZNF469, ZNF492, ZNF596, ZNF629, ZNF660, ZNF676, ZNF680, ZNF692, ZNF704, ZNF774, ZNF778, ZNF823, ZNF831, ZNF853, ZNF98
